Paper: PMC6549029
Source: Rummagene, which extracts columns of genes from supplementary tables. Genes are given as human symbols even where the study used another organism, and not in the table's order.

Column: EMBR-20-e47723-s005.xlsx-upregulated_proteins-gene_name
Caption: while 296 were downregulated (log2‐transformed normalized ratios > 0.5) (Fig 8A, Dataset EV2 and **EV3**)  Dataset EV3  Click here for additional data file
Genes (285): TFCP2, GAA, WRNIP1, NNT, CLPTM1L, CLTB, PPWD1, SFXN1, ANKRD54, ANXA6, ALDH1A2, CAST, CBS, PTMS, PLIN2, DGKH, MYO5C, MACROH2A1, CENPQ, LXN, CTBS, CRELD2, ANO6, ARL15, MARCKS, CISD3, ZFYVE1, NQO2, VNN1, NOL12, TUBB3, HNRNPH3, SLC29A1, BPHL, ESYT2, LETMD1, HEXB, SMN1, CA13, TROAP, PPM1L, ACOT13, ICE1, LMAN2, AXL, NPC2, ARRB1, PFKM, H2AZ2, FNBP1L, MYO6, CCNB1, RHOC, CERS5, NFIL3, NOL3, LYST, DSP, MYL6B, GALNT7, PDE4B, SEPTIN4, TNIP1, SNTA1, DYNC2H1, GDI2, SIRT5, HSPA4L, MME, COTL1, PTPN6, DYSF, TATDN1, MYO7A, SLC25A10, NCAM1, SIRT2, CENPP, S100A6, PALD1, LGALS1, HEXA, SULT1C2, CTH, RASA1, GRAMD4, ADD2, WNT16, BLOC1S5, LGALS8, TUT7, ZBTB35, SNX18, PLEKHO2, ECH1, AKAP8L, NAGK, LRP2, NUDT17, S100A13, HDAC6, ADCY6, CYB5R3, ARHGDIB, SPATS2, RDH11, ARL6IP5, SLC25A19, SLC25A24, CYP2S1, CENPO, DIP2B, WBP2, RAB24, JMJD6, GALNS, DPYSL2, TBCE, SLC12A7, MANBA, ANXA5, CSTB, EEA1, NDUFAF2, DDX17, ARHGEF10L, GMPR, CKB, MTX3, PZP, LMCD1, SREK1IP1, SCAMP1, IRF6, GALC, SLC1A4, UNC5B, SEPTIN9, IAH1, PRKAR2B, GKAP1, PLCD1, TSPAN8, FMNL3, TMED8, SEC14L2, STK39, DCLK2, DNM3, ANTXR2, JMY, ETFDH, LONP1, CYB5R1, IFI30, EML1, RRAD, CDA, RAP1GAP2, MACROH2A2, ITIH3, SUN2, LMNA, GPD1, NAB2, MTCL3, NRP2, CACNB3, FAF2, GGPS1, DDX3Y, SMPD1, MAP1B, DBN1, CHMP6, SNX7, MIA2, RASA3, PHGDH, ACSL1, MLYCD, CLN5, ALG5, NEMP1, ANK3, CISD1, REL, COL4A2, HK1, SENP1, GNAI1, PTPRE, ARSA, PDLIM1, ATP6V0A1, MSH3, SLC11A2, SDHB, SETD7, NIPSNAP2, RPS6KA5, PTGFRN, ITGA1, TRAF1, CHKB, CEP131, TLR2, DTD2, EIF2B3, RALA, SLC6A9, S100A10, COL4A5, TDRKH, GMNN, CADM1, LRATD2, ABCA5, IDH2, TMX1, ASAH1, TRIP13, PPP2R3A, LDHB, SYNGR1, BST1, C4B, VILL, UGDH, IFNGR1, SYNPO, PIH1D1, MICALL1, EFCC1, IGSF3, PODXL, CENPU, H2AC15, IL1RN, MECP2, PCBD2, EMB, LEMD2, LGALS3, LRP1, GTPBP1, NHLRC3, DEK, GGA1, H1-0, PLEKHH3, RAB3IP, SRR, ITIH2, PFKP, CMC1, ENO2, ATP6V0C, SORT1, AHNAK2, PACSIN2, SPRR1A, ACO2, ESYT1, LIMA1, DHFR, PPT1, RPAP3, SLC38A2, RAB31, UIMC1, MAPK8IP3, ZFYVE16, PHF2, HUNK, TPMT, AFAP1, DPYSL5, ECI2, PGAP1, PPIC, TRIM47, SYNE3, PARP8, DNPH1

Column: EMBR-20-e47723-s005.xlsx-dowregulated_proteins-Gene_name
Caption: while 296 were downregulated (log2‐transformed normalized ratios > 0.5) (Fig 8A, Dataset EV2 and **EV3**)  Dataset EV3  Click here for additional data file
Genes (276): CDH1, PTER, FAM107B, USP25, NAA40, CALD1, RND3, DTX3L, ERRFI1, AMBRA1, IMPDH1, ALCAM, CBR4, RRBP1, LCN2, F3, CDC34, TACSTD2, TAGLN, ITGA2, NPR3, PARP14, SGK1, BCAM, AMACR, PARP12, SPINT1, CAVIN1, SNCA, ALDH1A1, ALDH2, CDC42EP3, SDCBP, RHOB, KIAA1217, ESRP1, YBX3, LTBP3, PSMB8, TRIT1, GLS, LIPA, STAT2, AKR1B1, ISG15, PCOLCE, DTD1, KLHL9, HSF1, SERPINB5, MINPP1, GSTO1, ICA1, SORCS2, MSLN, ALKBH3, TMEM176A, USP1, AIF1L, ZFPM2, PROSER2, BID, SEMA3A, SUMF1, RASSF2, EPPK1, RRM1, EVPL, NADK, STAT1, SMARCC1, EPN3, RFK, IBTK, PLAU, IVD, PGM1, ADAMTS5, ITGB8, GBP7, GOLM1, PTGS2, THBS1, COBL, RHPN2, FILIP1L, APP, DHCR24, OBSL1, FBXW8, DAPK3, GRSF1, IRS2, MPP7, SDC4, IFIH1, GOLPH3, LGALS9, PLPP6, TWNK, GRTP1, STAP2, OAT, TMEM176B, ITGB6, ANXA1, EYA3, FERMT1, UBE2C, NPEPL1, CBX5, OPTN, MTG1, MTDH, CNNM2, RTP4, EHBP1L1, H1-1, MGRN1, GBP4, PFDN4, EFCAB14, RCN1, MOCOS, TPRN, IRGM, SP1, SIX1, OASL, DCLK1, FST, WLS, MAGED1, HERC6, DSC2, MGA, RGS19, BICD1, TEP1, PPL, DCAF8, IRF9, ESCO1, BMPR2, STYK1, PICK1, SCEL, TGM2, CCN2, AIP, GDF15, RIPK3, PLPP3, SPINT2, RBFA, TGFBR2, MAP6, IFIT2, SERF2, PFDN5, OGDHL, CASP12, RIOX2, BASP1, EHD1, PDP2, HELZ2, MAGED2, BCKDHB, RIGI, PFKFB3, MYH14, ALDH7A1, BCL2L1, CTSZ, GALNT12, UTP23, BDH1, TTLL4, LMO7, NMI, ANKRD46, HSPA1B, YWHAZ, TUT1, PARS2, GPC4, LDLR, PCM1, GTPBP6, CGAS, ECHDC2, GBP2, PHYHIPL, PABPC4, CTSH, STAMBPL1, MCAM, BST2, PANK3, CCDC68, SFN, TARBP2, IRS1, IFI35, THBD, AK3, PFDN1, RPS6KA4, SYNGR3, GRPEL2, COQ10B, PKP3, SHTN1, KIF21A, CUL7, STARD10, ENDOG, EPCAM, SH2D4A, NACC1, SUB1, GJA1, GALNT3, FBH1, ARL4C, ETNK1, SEMA3C, GULP1, MECOM, CPOX, GRB10, ZFAND5, PARP9, PDSS2, TMLHE, FAM3C, TAP2, DSG2, ATF7IP, IFIT3, ODC1, TRIM25, SUCO, CAV1, CGNL1, EPB41L4A, FADS2, GOLM2, BCKDHA, PTPMT1, FYTTD1, TSPAN6, SFR1, MARK2, FDFT1, EGFR, DSTN, RSAD2, WWC1, SQOR, AK4, ERGIC1, NOLC1, CBR3, MAP2, IFIT1, DAB2, CLDN4, RAB32, SELENON, CELF2, EIF4B, PKP2, CEBPB, ZBTB21
